Gene lists read by software from the paper's tables and supplementary files (Rummagene). Names were converted to human gene symbols, whatever the organism studied; row order is not kept.

Genes (1319): A2M AAAS AARS1 ABCC5 ABCC9 ABCD4 ABHD5 ABI2 ABL1 ABTB1 ACADVL ACLY ACO2 ACP5 ACTB ACTN1 ACTN4 ACTR1A ACTR2 ACTR3 ACVR1 ADAM10 ADAM9 ADAMTS2 ADAR ADCY3 ADGRA2 ADGRA3 ADIRF ADISSP ADPGK AFAP1L2 AGPAT5 AHCY AKAP13 AKIP1 AKR1A1 AKT1 AKT1S1 ALG14 ALG3 AMOTL1 ANAPC13 ANAPC15 ANAPC7 ANK3 ANKRD10 ANKRD13D ANKRD35 ANKRD39 ANP32A ANTKMT AOPEP AP1M1 AP1S1 AP2A1 AP2M1 AP2S1 AP3B1 AP3M1 AP4M1 APOC1 APOD APOE APRT AR ARF3 ARF4 ARF5 ARFGAP3 ARFIP2 ARHGAP20 ARHGDIA ARHGEF1 ARHGEF12 ARHGEF17 ARHGEF2 ARHGEF25 ARHGEF7 ARID1B ARID5B ARPC1B ARPC2 ARPC3 ARPC5 ASAH1 ASAP2 ASCC2 ASCC3 ASPN ATMIN ATOX1 ATP1B2 ATP1B3 ATP2A2 ATP2B1 ATP2B4 ATP2C1 ATP5F1A ATP5F1B ATP5MF ATP5PB ATP6V0D1 ATP6V1A ATXN1 AUP1 AURKAIP1 AXL B2M B3GALT6 B4GALT2 B4GALT7 BACE2 BAD BAG3 BAMBI BASP1 BAX BAZ1A BBLN BCAP29 BCAR1 BCAT1 BCL2 BECN1 BGN BIN1 BLMH BMERB1 BMP1 BOK BOLA3 BPHL BPNT2 BSG BZW2 C14orf132 C1GALT1C1 C1orf122 C2 C5orf24 C8orf76 CALR CALU CAP1 CAPN1 CAPZB CARD19 CARM1 CARS1 CASP7 CAT CAVIN3 CBX6 CCAR1 CCDC170 CCDC71L CCDC74A CCDC88A CCM2 CCN1 CCN2 CCNC CCND2 CCNDBP1 CCNG2 CCZ1 CD151 CD248 CD276 CD44 CD63 CD81 CDC42BPA CDC42EP5 CDC42SE1 CDK10 CDK16 CDK19 CDK2AP2 CDS2 CEBPB CELF1 CERT1 CFAP410 CFI CFL1 CFLAR CHCHD10 CHCHD3 CHD4 CHIC2 CHMP4A CHP1 CHST12 CHST14 CHSY1 CHTOP CIAO2B CIB1 CISD2 CISD3 CIZ1 CKB CLIC4 CLMP CLOCK CLPTM1 CLPTM1L CLTC CMTM3 CMTM6 CMTR2 CNDP2 CNOT3 CNOT9 CNP CNPY4 COA3 COA8 COASY COBLL1 COG5 COL15A1 COL18A1 COL1A1 COL21A1 COL3A1 COL4A1 COL4A2 COL5A1 COL5A2 COL6A3 COLGALT1 COMMD1 COMMD4 COMMD7 COP1 COPB2 COPE COPG1 COPS6 COPS7A COPZ1 COPZ2 CORO1B CORO1C COTL1 COX5A COX6C COX7A1 COX7A2 COX7B CPNE1 CPXM1 CREB3L1 CREB3L2 CRELD2 CRIP2 CRISPLD2 CRTAP CRYAB CRYBG3 CSRP2 CSTPP1 CTBP2 CTCF CTDNEP1 CTHRC1 CTNNBIP1 CTNND1 CTSB CTSC CTSD CTSK CTSO CTXN1 CUX1 CYB5B CYBA CYBC1 CYGB CYTH2 CZIB DACT3 DAD1 DAP3 DAXX DAZAP2 DBI DBN1 DBNL DCAF7 DCHS1 DCPH1 DCTN2 DCTN5 DDA1 DDX39A DDX49 DEF8 DENND10 DENND2A DENND2B DEPP1 DERA DERL1 DGCR6L DGCR8 DGKH DGKZ DHRSX DHX57 DIPK2A DIXDC1 DLC1 DLG5 DLGAP4 DMAC2 DMAC2L DMWD DNAJB11 DNAJC10 DNAJC3 DNM2 DNMT1 DNMT3A DNPEP DNPH1 DPM2 DPP7 DR1 DSEL DTD1 DTYMK DUSP14 DYNC1H1 DYNLL2 DYRK2 EBF1 ECE1 ECI1 EDNRA EEIG1 EFHD1 EHD2 EHMT2 EI24 EIF2B2 EIF4E2 EIF4G2 EIF4G3 EIF5A EIF6 ELK3 ELMOD2 ELN ELOB ELOVL1 ELOVL5 ELP5 EMILIN2 EMP3 EMX2 EPAS1 EPDR1 EPHB4 EPHB6 EPSTI1 ERGIC3 ERN1 ERO1A ERP44 ERV3-1 ETFA ETHE1 ETS1 ETS2 EVA1B EVA1C EVL EXOC7 EXOG EXOSC1 EXT2 EYA3 F10 F2R F3 FAAP20 FABP5 FADS3 FAM107B FAM111A FAM120A FAM135A FAM174C FAM32A FAM50A FAM53B FAM53C FAM89B FARP1 FBLIM1 FBLN1 FBLN5 FBXW2 FBXW5 FGD6 FGF2 FH FHIP2B FHL1 FHL3 FIBP FJX1 FKBP10 FKBP11 FKBP14 FKBP1A FKBP2 FKBP3 FLNA FRMD4B FSCN1 FYN GADD45A GADD45G GALK1 GAPDH GATAD2A GBP1 GBP3 GCSH GDE1 GET1 GET3 GFPT1 GFUS GJA1 GLA GLIPR1 GLIPR2 GLRX2 GNAI3 GNAS GNB1 GNB2 GNB4 GNPTAB GOLGA2 GOLGA3 GOLM1 GOLT1B GORASP2 GOSR2 GPAA1 GPAT4 GPATCH2 GPATCH2L GPATCH4 GPM6B GPNMB GPR137B GPS1 GPX4 GPX7 GPX8 GRAMD1A GRK2 GRN GSTK1 GSTP1 GSTZ1 GTF3A GUK1 GULP1 H1-0 H2AJ H3-3A H4C3 HAND2 HAPSTR1 HARS1 HDIP1 HDLBP HEBP2 HEPH HES4 HEXD HGSNAT HIC1 HIGD1A HIP1 HK1 HLA-B HLA-C HLA-DPB1 HLA-F HM13 HMG20B HMGB1 HMGN1 HNRNPA1L3 HOMER1 HOMER3 HSD17B10 HSD17B4 HSPA13 HSPA5 HSPA8 HSPB1 HSPB6 HSPG2 HYAL2 HYCC1 HYCC2 ID4 IDH2 IER3 IER5L IFITM2 IFITM3 IFRD2 IFT43 IFT81 IGF1 IGFBP2 IGFBP3 IGFBP6 IGFBP7 IKBIP ILK INAFM1 IP6K2 IPO9 IQCK IRAG1 IRF1 IRS1 ISLR ISOC1 ITGA1 ITGB1 ITGB1BP1 ITGB5 ITGB8 ITPA ITPR2 ITPRIPL2 IWS1 JAG1 JMY JOSD2 JPT1 JUN KANK2 KANSL1 KATNAL1 KCNK6 KCTD10 KDELR2 KEAP1 KHDRBS3 KIAA2013 KIF13A KIF5B KLF6 KLHL24 KLHL42 KNOP1 KRABD5 KRCC1 LAMB1 LAMTOR1 LAMTOR2 LDB2 LEO1 LGALS1 LITAF LMAN2 LMO4 LMOD1 LOXL2 LPAR6 LPGAT1 LRIG1 LRP12 LRPAP1 LRRC41 LRRC59 LRRC8A LSAMP LTAP1 LUM LUZP1 LYPLA1 LYPLA2 MACROH2A1 MACROH2A2 MAD2L2 MAGED1 MAGEH1 MAGOHB MAGT1 MAN1A1 MAN2A1 MANF MAP1A MAP1B MAP2K2 MAP3K20 MAP3K4 MAP4K4 MAP7D1 MAPK10 MAPK6 MAPKAPK2 MAPRE2 MARCKS MARK3 MARVELD1 MAZ MCAM MCRS1 MCTS1 MCUR1 MDK MED11 MEIS1 MEIS3 METRN METTL9 MFAP2 MFGE8 MFSD11 MGAT2 MGRN1 MIB1 MICOS10 MICOS13 MICU3 MIEN1 MITF MKNK1 MLEC MLF2 MMP14 MMP2 MMUT MOSPD3 MPG MPHOSPH6 MPPE1 MPRIP MRGPRF MRI1 MRPL12 MRPL13 MRPL14 MRPL28 MRPL47 MRPL52 MRPS11 MRPS12 MRPS15 MRPS16 MRPS18A MRPS25 MRPS6 MSN MT-CO2 MTCH2 MTHFD2 MTLN MTMR2 MTMR4 MTMR9 MTRES1 MTX1 MXD4 MXRA7 MXRA8 MYDGF MYH9 MYL6 MYL9 MYLIP MYO10 MYO1B MYO1C MYO1E MYO9B MYOF NAA10 NAA20 NAA38 NAA60 NABP2 NAGK NAMPT NANS NAPRT NARF NBEAL1 NCBP2AS2 NCK2 NDFIP2 NDN NDUFA6 NDUFA9 NDUFB10 NDUFB11 NDUFB2 NDUFB3 NDUFS3 NDUFS6 NECTIN2 NFAT5 NFATC4 NFIL3 NFKBIZ NHERF2 NICOL1 NID1 NIN NINJ1 NIPA2 NKIRAS2 NLGN2 NLRP1 NME1 NME4 NNT NOC2L NOP10 NOSIP NPM3 NR2F2 NR2F6 NRBF2 NREP NRIP1 NRXN2 NT5C3B NT5DC2 NTHL1 NTMT1 NTRK2 NUDT1 NUDT16L1 NUDT22 NUDT5 NUP42 NXN OAF OAZ2 ODF2L OGG1 OLA1 ORMDL2 OSBPL8 OSR2 OSTC OSTF1 OSTM1 OXA1L P3H1 P3H3 P4HA2 P4HB PABIR1 PALLD PALMD PAN3 PARK7 PARP1 PBX2 PCDH18 PCGF2 PCOLCE PCSK5 PCSK7 PDCL PDE4DIP PDE5A PDGFRB PDIA3 PDIA4 PDIA6 PDLIM1 PDLIM2 PDLIM4 PDLIM7 PDS5B PDZD11 PELO PEMT PFKL PFN1 PGAM1 PGK1 PGLS PGP PGR PGRMC1 PHC2 PHF11 PHF5A PHKB PHLDA3 PHLDB1 PHPT1 PHYKPL PI4KA PIGT PIGX PIK3R1 PIM3 PIP5K1C PITPNA PKIG PKM PKN1 PLAGL1 PLAT PLAUR PLCL1 PLEKHA5 PLEKHB2 PLEKHH3 PLGRKT PLIN2 PLOD1 PLOD3 PLPP1 PLPP5 PLXNC1 PMEPA1 PMF1 PML PMM2 PNKP POGLUT1 POGLUT3 POLD2 POLR1F POLR2A POLR2G POLR2L POLR2M POMGNT1 POMP PON2 POP5 POP7 PPA2 PPDPF PPIB PPIC PPIL2 PPIL3 PPP1CA PPP1R11 PPP1R12A PPP1R12C PPP1R14B PPP1R18 PPP2R5E PPT1 PRAF2 PRICKLE1 PRICKLE2 PRKAA1 PRKCA PRKG1 PRKRA PRMT1 PRPS2 PRPSAP1 PRRX1 PRSS23 PRTFDC1 PRXL2A PRXL2C PSD PSEN1 PSMA4 PSMB2 PSMB3 PSMB5 PSMB6 PSMB7 PSMB8 PSMB9 PSMC3 PSMC5 PSMD13 PSMD14 PSMD2 PSMD7 PSMD8 PSME1 PSME2 PSME3 PSME3IP1 PSME4 PSMG3 PTBP3 PTEN PTGDS PTGES2 PTGR1 PTK2 PTK7 PTMS PTN PTPA PTPMT1 PTPN18 PTPN9 PTPRG PUF60 PWWP2A PXDN PYM1 QDPR QPRT R3HDM1 RAB11A RAB13 RAB1A RAB31 RAB32 RAB3IL1 RAB5A RAB5C RABAC1 RAI14 RAI2 RALB RALY RAMAC RAMP1 RAMP2 RAP1B RARRES1 RARS1 RARS2 RASD1 RASSF8 RBIS RBM15B RBM3 RBM4B RBX1 RCAN2 RCN1 RCN3 REEP3 RERE REV3L RFTN1 RFXANK RGS12 RHOB RHOBTB1 RHOC RIC8A RICTOR RIN2 RIT1 RMDN1 RMND1 RNASEH2B RND3 RNF10 RNF24 RNPEP RO60 ROBO1 ROCK1 ROR2 RPN1 RPN2 RPRD1A RPS6KB2 RRAS RRP36 RRP7A RSPRY1 RSU1 RUFY1 RUNX1T1 RUVBL1 RUVBL2 S100A11 S100A13 S100A6 S1PR2 SACS SAE1 SAR1B SASH1 SCAP SDC3 SDE2 SDF2L1 SDHAF3 SDHC SEC11A SEC13 SEC23A SEC24D SEC61A1 SEC61B SEC61G SECISBP2L SELENOM SEMA4C SEMA5A SEPHS2 SEPTIN10 SEPTIN11 SEPTIN7 SEPTIN9 SERF2 SERPINH1 SERTAD3 SETD7 SEZ6L2 SFRP4 SFXN3 SH3BGRL3 SH3PXD2A SHC1 SHFL SHISA4 SHMT2 SIRAL2 SLC16A1 SLC25A11 SLC25A25 SLC25A46 SLC2A10 SLC30A5 SLC35A4 SLC35B1 SLC35B2 SLC35E2B SLC35E3 SLC35F6 SLC37A3 SLC39A3 SLC39A6 SLC39A7 SLC3A2 SLC52A2 SLC5A3 SLC66A2 SLC66A3 SLC9D1 SLFN5 SLIRP SLIT3 SMARCA4 SMARCB1 SMARCC1 SMARCD1 SMARCD2 SMARCD3 SMIM10 SMPDL3A SMTN SMYD3 SNAI2 SNAPC2 SNCAIP SNCG SND1 SNF8 SNRK SNRPD3 SNTB2 SNX7 SNX9 SOCS3 SOCS6 SOD2 SOD3 SORBS2 SORBS3 SOS2 SOX12 SOX4 SOX5 SP3 SPARC SPARCL1 SPATS2 SPCS2 SPCS3 SPIN1 SPNS1 SPON2 SPPL2A SPRED1 SPTLC2 SRA1 SREK1 SRPRB SRPX2 SSBP4 SSC5D SSR3 SSR4 ST3GAL1 ST3GAL2 ST3GAL5 STARD3NL STK11 STK38L STMP1 STX10 STX18 SUGP2 SULF1 SULF2 SURF4 SYDE1 SYMPK SYNGAP1 SYT11 TADA3 TAF10 TAF12 TAF6 TANC1 TASOR TASOR2 TAX1BP3 TBC1D1 TBL1X TBX3 TCF12 TCF4 TCIM TCIRG1 TEAD2 TEAD3 TET1 TET2 TFPI TGFB1 TGFB1I1 THG1L THOC5 THY1 TIMM17A TIMM8B TIMP3 TLE1 TLE5 TLN1 TLN2 TM4SF1 TMED1 TMED2 TMED3 TMED9 TMEM132A TMEM165 TMEM167A TMEM181 TMEM208 TMEM220 TMEM223 TMEM230 TMEM242 TMEM256 TMEM263 TMEM38B TMEM39A TMEM45A TMEM54 TMEM87B TMSB4X TMX3 TNIP1 TOP2B TP53 TP53BP1 TP53I3 TPBG TPGS1 TPI1 TPM1 TPM2 TPM4 TPP1 TPST1 TRADD TRAF7 TRAM1 TRAPPC1 TRIAP1 TRIM38 TRIM5 TRIM8 TRIOBP TRPS1 TRPT1 TSC2 TSC22D4 TSHZ3 TSKU TSLIG1 TSPAN14 TUBA1A TUBGCP4 TULP4 TUT7 TWF2 TWIST1 TWIST2 TXN TXNDC15 TXNDC17 TXNDC9 TXNL4A UBA1 UBA6 UBALD2 UBB UBE2A UBE2D1 UBE2E3 UBE2F UBE2J1 UBE2L6 UBE2N UBE4B UBR1 UFD1 UGGT1 UGGT2 UQCC2 UQCR11 UQCRC1 UQCRQ URM1 UROS UTRN VASN VASP VCAN VCL VCP VEGFA VHL VMP1 VOPP1 VPS13B VPS16 VPS25 VPS72 VWA1 WASHC2C WDR1 WDR18 WDR41 WDR45 WDR46 WDR54 WDR83 WHR1 WIPF2 WIPI1 WNT5A WSB2 WT1 WWOX XBP1 XIAP XPNPEP1 YBX1 YIF1A YIPF2 YIPF3 YPEL2 YTHDF2 YWHAB YWHAQ ZBED1 ZBTB1 ZBTB20 ZBTB38 ZBTB8A ZCCHC24 ZEB1 ZFAND6 ZFHX3 ZHX1 ZKSCAN1 ZNF22 ZNF254 ZNF281 ZNF3 ZNF516 ZNF524 ZNF532 ZNF562 ZNF580 ZNF618 ZNF703 ZNF704 ZNHIT1 ZNRD2 ZYX
Column: 41598_2026_51155_MOESM2_ESM.xlsx-Table_S8-Unnamed_2

Paper: PMC13323763
